Paper: PMC5684415
Source: Rummagene, which extracts columns of genes from supplementary tables. Genes are given as human symbols even where the study used another organism, and not in the table's order.

Column: 41598_2017_Article_15846.nxml--Unnamed_0
Caption: an IPA’s upstream regulator/mediator analysis of the 343 deregulated genes in the pool. Among **2**  Potential upstream regulators or mediators of miR-7 predicted by target gene analysisHGFRABL6CSF2PTGER2VegfRARAESR1FOXM1E2fMITFBNIP3LCDKN1AIrgm1KDM5Blet-7CDKN2Aphorbol myristate acetateTP53NUPR1calcitriol
Genes (14): BNIP3L, CDKN1A, CDKN2A, CSF2, ESR1, FOXM1, HGF, KDM5B, MITF, NUPR1, PTGER2, RABL6, RARA, TP53
